Paper: PMC3255508
Source: Rummagene, which extracts columns of genes from supplementary tables. Genes are given as human symbols even where the study used another organism, and not in the table's order.

Column: bcj201133a.nxml--Gene
Caption: Mix (Applied Biosystems, Warrington, UK) as described previously.26 Primers for PCR are shown in **Table 1**  PCR primersDNMT1DNMT3ADNMT3BEZH2EED18S
Genes (5): DNMT1, DNMT3A, DNMT3B, EED, EZH2
